Paper: PMC11234733
Source: Rummagene, which extracts columns of genes from supplementary tables. Genes are given as human symbols even where the study used another organism, and not in the table's order.

Column: DataSheet_3.xlsx-M_CL1-KLK5
Genes (30): ABCC8, ADA, ADH1A, ADIPOQ, AIM2, CARTPT, CCL19, CNR1, CRTAM, CTSG, FCN1, FFAR1, FGR, FOXA2, HPN, IL6, ISL1, ITK, LCK, LCP2, MS4A1, NFATC2, NLRP3, PRKCB, PTPRC, PYHIN1, SLC22A9, SNAP25, SOX8, UCN3

Column: DataSheet_3.xlsx-M_CL2-IGFL3
Genes (27): A2ML1, AVEN, BUB1B, C4BPA, CCL15, CD70, CITED4, CYP2W1, FAM25A, LRRC73, MAP3K9, MOGAT3, MTCL1, PAEP, PDE8B, PRSS21, PSAT1, RFC5, RNF39, SLC26A1, ST8SIA2, SYCE3, TMEM213, TSTD1, USP17L13, WFDC1, ZNF497

Column: DataSheet_3.xlsx-M_CL3-IL24
Genes (28): AGRP, ALPG, BUB1, CDC25C, CGB5, CGB8, DCHS1, GK3, GRWD1, GSDMC, KRT6A, KRT81, L1CAM, MARCO, MCM8, MUC21, NMUR2, PCNA, PCSK9, PIPOX, PKMYT1, POTEG, RRAD, SBSN, TMIGD3, TNFRSF6B, TROAP, UTP6
